Paper: PMC10981682
Gene lists read by software from the paper's tables and supplementary files (Rummagene). Names were converted to human gene symbols, whatever the organism studied; row order is not kept.

Column: 41598_2024_Article_57421.nxml-Table_4-PCGs
Genes (12): MT-ATP8, MT-ND6, MT-CO1, MT-ND3, MT-ND4, MT-ND1, MT-ND5, MT-ND2, MT-CO3, MT-CO2, MT-ATP6, MT-ND4L
